Source: Rummagene, which extracts columns of genes from supplementary tables. Genes are given as human symbols even where the study used another organism, and not in the table's order.

Genes (5): SP1, SP3, SP5, SP4, SP2
Column: materials-13-02243.nxml--No
Caption: hybrid polypropylene-steel fiber RPC with different steel fiber contents using IPP (Table 13 and **Table 14**)  Pore microparametersSP0SP1SP2SP3SP4SP5

Paper: PMC7288045
